Paper: PMC7948175
Gene lists read by software from the paper's tables and supplementary files (Rummagene). Names were converted to human gene symbols, whatever the organism studied; row order is not kept.

Column: gutjnl-2019-319919supp003.xlsx-human_DEG-Unnamed_24
Genes (1532): A1CF, A4GALT, ABCA1, ABCB6, ABCC2, ABCC4, ABCC6, ABCG1, ABCG5, ABCG8, ABHD2, ACKR4, ACRBP, ACSL6, ACSM1, ACVRL1, ACY3, ADA, ADAM28, ADAM8, ADAMTS15, ADAMTS19, ADAMTS6, ADAMTS9, ADAP2, ADARB1, ADCY7, ADGRB1, ADGRF4, ADGRG6, ADGRG7, ADGRL2, ADGRL3, ADGRV1, ADH1B, ADH1C, ADH4, ADH6, ADORA2B, ADRA1B, ADRA2A, ADRA2C, AFAP1L2, AFP, AGMAT, AGMO, AHNAK2, AIFM3, AK8, AKAP3, AKAP5, AKR1C1, AKR1C3, AKR1C4, AKR1E2, AKR7A3, AKR7L, ALDH3A1, ALDH3B2, AMACR, AMBP, AMIGO2, AMN, AMOTL1, AMY1B, AMY2B, ANGPTL4, ANK1, ANKDD1A, ANKDD1B, ANKRD36B, ANKRD37, ANKRD40CL, ANO2, ANO5, ANOS1, ANPEP, ANXA1, ANXA10, ANXA13, ANXA2R, ANXA4, AOAH, AOX1, APOA1, APOA4, APOB, APOBR, APOC3, APOD, APOL3, APOL4, APOLD1, AQP1, AQP10, AQP11, AQP3, AQP5, ARAP3, AREG, ARHGAP22, ARHGAP24, ARHGAP28, ARHGAP30, ARHGAP40, ARHGAP44, ARHGDIB, ARHGEF10, ARHGEF17, ARHGEF26, ARK2C, ARL14, ARMH4, ARRB2, ARSJ, ARTN, ASAH2, ASAP3, ASB16, ASB2, ASB9, ASIC2, ASPA, ASPDH, ASPG, ASPH, ASPRV1, ATOH8, ATP12A, ATP2C2, ATP6V0A4, ATP6V1C2, ATP8A1, ATP8B1, ATP8B2, AXDND1, AXIN2, AXL, AZIN2, B3GALT1, B3GNT6, B4GALNT2, B4GALNT4, BAIAP2L2, BANK1, BARX2, BASP1, BBS5, BCAS1, BCAS3, BCAT1, BCL3, BGN, BHLHA15, BLNK, BMAL1, BMERB1, BMP2K, BMP6, BOC, BRINP3, BST2, BTBD19, BTNL8, C11orf86, C12orf56, C14orf132, C17orf78, C1GALT1C1L, C1QTNF6, C2, C2CD4A, C2CD4B, C2orf92, C3orf18, C3orf52, C3orf85, C5orf46, C5orf63, C8A, C8orf58, C8orf74, CA1, CA12, CA2, CA8, CABLES1, CABYR, CACHD1, CACNA1D, CACNA1E, CACNA1I, CACNA2D1, CACNA2D3, CACNA2D4, CACNB1, CACNB2, CACNG4, CACNG8, CADPS2, CALCA, CALD1, CALY, CAMK2B, CAMKK1, CAPN11, CAPN13, CAPN9, CAPS, CARD11, CARD14, CARD16, CARD6, CARMIL3, CASP1, CASP5, CASP7, CATSPERG, CBARP, CBFA2T3, CBR1, CCDC148, CCDC152, CCDC175, CCDC180, CCDC181, CCDC187, CCDC188, CCDC198, CCDC60, CCDC80, CCER2, CCK, CCL22, CCL24, CCL25, CCL26, CCN2, CD109, CD14, CD300A, CD36, CD59, CD7, CDC42EP3, CDH16, CDH7, CDHR1, CDHR2, CDIP1, CDK18, CDK20, CDKN2B, CDR2L, CDYL2, CEACAM18, CEACAM20, CEACAM5, CEACAM7, CECR2, CEL, CELA3A, CELA3B, CELF4, CELF5, CENPVL3, CEP112, CEP72, CEP85L, CERK, CERKL, CES1, CES2, CFAP157, CFAP221, CFAP263, CHAC1, CHGA, CHN2, CHRNA7, CHST10, CHST3, CHST4, CHST5, CHST6, CIAO2B, CIMIP2C, CKB, CLCA1, CLCA4, CLCN1, CLCN5, CLDN10, CLDN15, CLDN18, CLDN6, CLDN9, CLIC5, CLIC6, CLIP4, CLOCK, CMTM3, CNDP1, CNGA1, CNKSR2, CNTLN, CNTNAP2, COBLL1, COL12A1, COL25A1, COL27A1, COL2A1, COL4A4, COL4A5, COL5A1, COLQ, COMTD1, CORO2A, CPA2, CPAMD8, CPE, CPLANE1, CPNE2, CPNE8, CPQ, CPVL, CRACD, CREB3L3, CRIPTO, CRIPTO3, CRYZ, CSF1, CSF2, CSGALNACT2, CSMD2, CSRNP1, CTH, CTNNA2, CTNNA3, CTSC, CTSF, CTTNBP2, CX3CL1, CXCL11, CXCL14, CXCL16, CXCL5, CXCR3, CXCR4, CYP17A1, CYP1A2, CYP1B1, CYP2B6, CYP2C18, CYP2C19, CYP2C8, CYP2C9, CYP2J2, CYP2W1, CYP3A4, CYP4F12, CYP4F2, CYP4F3, CYTIP, DAB1, DAB2, DACT2, DAPP1, DCAF4, DCHS2, DDX43, DEGS2, DENND2A, DENND5B, DGKG, DHDH, DHRS11, DHRS9, DIPK1C, DISC1, DISP2, DKK4, DLEC1, DLGAP1, DLGAP5, DLL4, DMBT1, DMGDH, DMRTA1, DMTN, DNAH12, DNAH7, DOCK3, DPEP1, DPF1, DPF3, DPP10, DPP4, DPY19L2, DPYD, DPYSL4, DQX1, DRD1, DRD2, DSE, DSEL, DSG3, DTNB, DTX3, DUSP1, DUSP10, DUSP19, DUSP5, DUSP9, DZANK1, DZIP1L, E2F7, EBF2, ECHDC3, ECM2, ECRG4, EDA, EDA2R, EDAR, EFNA2, EFNA5, EFNB3, EGF, EGR2, EHBP1, ELAPOR1, ELOVL4, EMB, EMP1, ENPEP, ENPP2, ENPP3, ENPP7, ENTPD8, ENTREP1, ENTREP2, EPB41L3, EPB41L4A, EPHA4, EPHA8, EPOR, EPS8L3, EPSTI1, EREG, ERICH4, ERLN, ERMN, ESRRG, ETNK2, ETV4, ETV7, EVA1A, EVC, EVI2B, EVL, EXD3, F11, F7, FA2H, FABP7, FAIM, FAM107B, FAM110B, FAM13A, FAM156B, FAM171B, FAM177B, FAM178B, FAM184A, FAM20C, FAM227A, FAM3B, FAM47E, FAM76A, FAM90A1, FBN1, FBN2, FBP2, FBXO17, FBXO2, FBXO27, FBXW10, FCGBP, FCGR2A, FCGRT, FCN3, FCRLB, FER1L6, FFAR4, FGD3, FGD5, FGF11, FGF18, FGFR3, FICD, FKBP10, FKBP1B, FKRP, FLNC, FMO5, FMOD, FNBP1, FNDC4, FOLH1, FOLR1, FOXA1, FOXC2, FOXD1, FOXD2, FOXL1, FOXO1, FOXO6, FPGT-TNNI3K, FREM2, FRMD1, FRMD3, FRMPD1, FRMPD2, FRMPD3, FRRS1, FRRS1L, FRZB, FSCN1, FSIP2, FTL, FUT1, FUT6, FXYD3, FXYD6, FZD10, G6PC1, GABRA2, GABRB2, GABRB3, GABRP, GAL3ST1, GAL3ST2, GALNT13, GALNT14, GALNT5, GARNL3, GAS1, GASK1A, GATA4, GATA5, GATM, GBA3, GCHFR, GCKR, GCNT1, GCNT2, GEM, GFOD1, GHRHR, GJA1, GJB6, GLTPD2, GLUL, GMDS, GNA14, GNA15, GNAZ, GOLGA6A, GOLGA8A, GOLGA8F, GP2, GPA33, GPAT3, GPD1, GPR15LG, GPR176, GPR55, GPR61, GPRC5B, GPRIN2, GPSM1, GPSM3, GRAMD1A, GRAMD1B, GRAP2, GRB14, GREB1, GREP1, GRHL3, GRIA3, GRID2IP, GRIK2, GRIN2B, GRIN2D, GRIP1, GRIP2, GRK5, GSDME, GSTA1, GSTA2, GSTA5, GSTM2, GSTM3, GSTM4, GSTM5, GUCA2A, GUCY1A1, H1-2, H2AC8, H4C8, HAAO, HAS3, HCAR1, HCN4, HDAC9, HDGFL3, HENMT1, HEPACAM2, HERC5, HES4, HGD, HHEX, HID1, HILPDA, HLA-DRA, HLA-DRB1, HLA-DRB5, HLA-G, HMGA1, HMGCS2, HMGN5, HNF4A, HNF4G, HOMER1, HOXA10, HOXA11, HOXA13, HOXA2, HOXA5, HOXA6, HOXA7, HOXA9, HOXB2, HOXB3, HOXB4, HOXB5, HOXB6, HOXB7, HOXB8, HOXB9, HOXC4, HPCAL1, HRH2, HS3ST5, HSD17B14, HSD17B2, HSD3B1, HSPB1, HTR2B, HTRA1, HYCC1, HYDIN, ID3, IFI16, IFI27, IFI44, IFIT3, IFITM3, IFNAR2, IGDCC4, IGF2BP3, IGFBP2, IGFL4, IGSF22, IGSF23, IGSF5, IGSF9, IGSF9B, IKZF2, IL15, IL17RB, IL17RD, IL1R1, IL1RAPL1, IL20RA, IL20RB, IL22RA1, IL2RG, IL33, IL6R, INSC, IQCJ-SCHIP1, IQGAP2, IRF8, IRX5, ISM1, ISM2, ISX, ITGA1, ITGA2, ITGA9, ITGBL1, ITM2C, ITPKA, IZUMO1, JAK3, JAM3, JAML, JCAD, JMJD6, JPH1, KALRN, KANK4, KAT2B, KBTBD12, KCND3, KCNG1, KCNH3, KCNJ12, KCNJ13, KCNJ2, KCNJ3, KCNJ5, KCNK9, KCNMA1, KCNN4, KCNQ4, KCNV1, KHDRBS3, KIAA0319, KIAA1549L, KIF7, KIRREL3, KISS1, KLC3, KLHDC7A, KLHL32, KLHL34, KLK3, KLK4, KRABD1, KRABD3, KRT5, KRT7, KRT72, KRTAP4-1, KSR2, L1TD1, L3MBTL4, LAIR2, LAMA2, LAMA3, LARP6, LBH, LBHD1, LBX2, LCN12, LCT, LDHC, LEFTY1, LEKR1, LGALS1, LGR5, LHFPL3, LHFPL7, LIFR, LIMD2, LINGO1, LIPE, LIX1L, LMAN1, LMTK1, LNX1, LONRF2, LOXL3, LPAR1, LPL, LRCH1, LRMDA, LRP8, LRRC10B, LRRC17, LRRC2, LRRC56, LRRC8C, LRRN2, LSAMP, LTK, LY6E, LY6G6C, LYN, LYNX1, LYPD1, LYPD5, LYPD8, LYZ, MALRD1, MAMLD1, MAN1A1, MAN1C1, MAP10, MAP1B, MAP7D2, MAPK10, MAPK15, MAPRE3, MAPT, MATN2, MB21D2, MBNL3, MCOLN3, MCU, MDFIC, MDGA1, MDN1, MEF2C, MEIS1, MEIS2, MEIS3, MELTF, MEP1B, MERTK, MFAP2, MFNG, MGAT3, MGP, MIA, MICB, MLF1, MLLT11, MLN, MMP1, MMP11, MMP12, MMP7, MMP8, MNS1, MOB3B, MOCOS, MOCS1, MOGAT1, MOGS, MORN4, MPP1, MPV17L, MR1, MRAP2, MRC2, MRO, MS4A10, MSI1, MT1F, MT1X, MTARC2, MTLN, MTSS1, MTTP, MUC12, MUC17, MUC2, MUC20, MUC4, MUC5AC, MUC6, MUC7, MUCL3, MVB12B, MXRA5, MYB, MYBPC1, MYH15, MYLK, MYO15B, MYO1A, MYOT, MYRFL, N4BP3, NAAA, NAALADL1, NAGS, NANOS1, NBPF3, NCF4, NCKAP5, NCMAP, NCS1, NDNF, NDP, NEB, NEBL, NEDD9, NEFH, NEK11, NELL1, NELL2, NFATC2, NFATC4, NFKBIA, NHERF1, NHS, NIBAN1, NID1, NIPA1, NIPAL1, NIPAL2, NIPSNAP3B, NKD1, NKD2, NKX3-1, NLRP1, NLRP6, NMB, NME5, NMNAT2, NMU, NOG, NOX1, NPC1L1, NPEPL1, NPIPB13, NPL, NPY4R, NQO1, NR0B2, NR3C1, NRCAM, NRG1, NRG4, NRP2, NT5DC4, NT5E, NTN1, NTRK2, NUDT11, NUPR1, NUPR2, NWD1, NWD2, NXPE1, NXPE4, OAS2, ODAM, OIT3, OLFM1, OLFM4, OLFML3, OMP, ONECUT2, ONECUT3, OOEP, OR10AD1, ORAI2, OSBPL5, OSBPL6, OSCP1, OSMR, OSR1, OTC, OTOP3, OTULINL, OVGP1, P2RX7, P3H2, PABPC1L, PACRG, PADI2, PAPSS2, PARD6A, PARM1, PARP8, PAX7, PAX9, PBLD, PCCA, PCDH9, PCDHGA2, PCDHGC4, PCED1B, PCP4L1, PCSK6, PDE10A, PDE11A, PDE2A, PDE4A, PDE5A, PDE9A, PDLIM4, PDX1, PDZD4, PDZK1, PDZK1IP1, PEAK3, PEAR1, PELI2, PEPD, PFKFB3, PGBD5, PGC, PHLPP2, PID1, PIGZ, PIK3R3, PIM1, PINLYP, PIPOX, PIWIL1, PIWIL2, PKD1L1, PKD1L2, PKD2L1, PKDCC, PKIA, PKN3, PLA2G12B, PLA2G2A, PLA2G3, PLA2G4A, PLAU, PLCB3, PLCB4, PLCD1, PLCG2, PLCXD1, PLD6, PLEKHO1, PLIN4, PLIN5, PLLP, PLPP1, PLSCR4, PLTP, PLXDC2, PLXND1, PNCK, PNMA1, PODNL1, PODXL2, POFUT4, POMC, POU2AF3, POU5F1, POU5F1B, PPM1K, PPP1R14C, PPP1R1C, PPP1R3C, PRAP1, PRDM1, PRDM16, PRDM5, PRELP, PRIM1, PRKACB, PRKCA, PRKCH, PROCR, PRODH, PROS1, PRR36, PRR5L, PRRX1, PRSS1, PRSS2, PRSS21, PRSS35, PRUNE2, PSAPL1, PSCA, PSD3, PSORS1C2, PSPH, PTGDR, PTGDS, PTGER4, PTGES, PTGS1, PTH2R, PTK7, PTP4A3, PTPN13, PTPN20, PTPRO, PTPRS, PXDN, PYGB, QNG1, QPCT, RAB32, RAB34, RAB36, RAB6C, RAB8B, RAC2, RAD51AP2, RADIL, RAI14, RAI2, RAMP1, RAP1GAP, RAPH1, RARB, RARRES1, RASGRF1, RASIP1, RASL10B, RASL12, RASSF4, RBM46, RBMS1, RBP1, RBP2, RCN3, REC8, REEP1, REEP6, REG3A, REN, RFLNA, RFTN2, RGL3, RGMB, RGN, RGPD1, RGS16, RGS17, RGS5, RGS7, RHBDL2, RHOF, RIC3, RIMBP2, RIMS3, RLBP1, RNASE1, RNF144A, RNF152, RNF157, RNF182, RNF183, RNF186, RNF224, RORA, RP1L1, RPE65, RPGRIP1, RPS6KA5, RRAD, RSPH14, RSPH9, RTP4, RUMY1, RUMY2, RUNX2, RUSC2, S100A16, S100A5, S100A9, SACK1A, SALL4, SAP30, SARDH, SATB2, SAXO5, SBSPON, SCAMP5, SCG5, SCGB2B2, SCIN, SCML4, SCN8A, SCNN1A, SCNN1B, SCRN1, SCTR, SCUBE1, SDC2, SDC3, SDK1, SEC14L2, SEC14L6, SELENBP1, SELENOP, SEMA3A, SEMA4B, SEMA6C, SEMA6D, SEMA7A, SERPINA1, SERPINB7, SERPINE2, SERPINE3, SETBP1, SFTA2, SFTPA2, SGCB, SH3GL1, SH3GL2, SHANK1, SHC3, SHH, SHISA4, SHISAL1, SI, SIDT1, SIGLEC12, SIM2, SIPA1L2, SIRPA, SIX4, SKAP1, SLAIN1, SLC11A1, SLC12A2, SLC13A2, SLC13A3, SLC13A5, SLC15A3, SLC16A2, SLC16A7, SLC16A9, SLC17A4, SLC17A9, SLC19A3, SLC1A3, SLC1A7, SLC20A1, SLC22A2, SLC25A12, SLC25A20, SLC25A21, SLC25A45, SLC25A48, SLC26A3, SLC27A2, SLC28A1, SLC28A2, SLC29A3, SLC2A1, SLC2A10, SLC2A2, SLC2A5, SLC30A10, SLC34A2, SLC35G1, SLC36A1, SLC37A2, SLC38A11, SLC38A4, SLC39A4, SLC39A5, SLC43A1, SLC44A3, SLC44A5, SLC45A3, SLC46A1, SLC47A1, SLC4A4, SLC5A1, SLC5A11, SLC60A1, SLC6A19, SLC6A20, SLC6A3, SLC6A8, SLC7A7, SLC7A8, SLC7A9, SLC9A3, SLC9C1, SLCO1B3, SLCO2A1, SLFN5, SLIT3, SLITRK6, SMAD9, SMARCD3, SMIM1, SMIM10L2A, SMIM24, SMIM32, SMIM5, SMOX, SMPD3, SMPDL3A, SMPX, SNRK, SNTN, SNX10, SNX18, SOAT1, SOAT2, SOCS3, SORCS2, SOSTDC1, SOWAHA, SOX7, SPAG1, SPATA12, SPATA17, SPEF2, SPESP1, SPHK1, SPINK4, SPINK5, SPON1, SPTB, SPTBN5, SRCIN1, SRGAP2C, SRMS, SRPK3, SRPX2, SRRM3, SRRM5, SST, SSTR1, ST3GAL1, ST3GAL4, ST3GAL5, ST3GAL6, ST6GAL1, ST6GALNAC3, ST6GALNAC4, STAM, STARD9, STING1, STK32A, STN1, STPG4, STRA6, STS, STX11, STYK1, SULT1A2, SULT1E1, SULT2A1, SULT4A1, SVEP1, SVOPL, SYCE3, SYCP2L, SYN2, SYN3, SYNE4, SYT1, SYT13, SYT7, SYT8, SYTL2, SYTL5, TANGO6, TBC1D3C, TBC1D9, TBXAS1, TCF4, TCN1, TDRP, TENM2, TENM3, TERT, TESC, TESMIN, TET1, TEX15, TFAP2C, TFCP2L1, TFPI, TGFB3, TGFBI, TGM2, THBD, THBS1, THBS2, THSD1, THSD4, THSD7A, TICAM1, TIMP3, TINCR, TLDC2, TLL2, TLR1, TLR6, TLX2, TM4SF20, TM4SF4, TM4SF5, TM6SF2, TMC5, TMC7, TMC8, TMCC1, TMEM117, TMEM150B, TMEM154, TMEM163, TMEM170B, TMEM178A, TMEM198, TMEM213, TMEM253, TMEM266, TMEM63C, TMEM71, TMEM86A, TMEM89, TMEM92, TMPRSS13, TMPRSS15, TMPRSS3, TMPRSS5, TMT1A, TNFRSF11B, TNFRSF13C, TNFRSF19, TNNC1, TNNI1, TNNI2, TPK1, TPPP3, TPRG1, TPST1, TRABD2B, TRAF5, TRIB2, TRIM54, TRIM58, TRIM9, TRIP6, TRPV3, TSHZ2, TSPAN10, TSPAN11, TSPAN18, TSPAN5, TSPAN7, TSPAN9, TSPEAR, TSPYL2, TSPYL5, TTBK1, TTC21A, TTC6, TTYH2, TUBA1A, TUBAL3, TUBB2B, TXK, UGT1A1, UGT1A4, UGT1A5, UGT1A6, UGT1A8, UGT2A3, UGT2B7, ULBP1, ULK2, UNC5A, UNC5CL, UNC93A, UPK3A, UST, UTP20, VANGL2, VASH1, VAV1, VGLL1, VIM, VMO1, VNN1, VSIG1, VSIG2, VSNL1, VTCN1, VTN, VWA2, WFDC2, WFDC3, WHRN, WIF1, WIPF1, WNK4, WNT8B, WTIP, WWC2, XKRX, XRCC4, XYLT1, ZBTB10, ZBTB7C, ZC2HC1A, ZC3H12C, ZFP82, ZIC1, ZIK1, ZMYND15, ZNF117, ZNF135, ZNF185, ZNF251, ZNF304, ZNF311, ZNF331, ZNF354A, ZNF354B, ZNF365, ZNF395, ZNF418, ZNF438, ZNF469, ZNF491, ZNF502, ZNF503, ZNF512B, ZNF528, ZNF563, ZNF572, ZNF594, ZNF618, ZNF662, ZNF677, ZNF69, ZNF704, ZNF713, ZNF772, ZNF816, ZNF853, ZNF888, ZNF93, ZSCAN31, ZSCAN9, ZYG11A
